Paper: PMC12765987
Gene lists read by software from the paper's tables and supplementary files (Rummagene). Names were converted to human gene symbols, whatever the organism studied; row order is not kept.

Column: BMRI-2026-9785848-s004.xlsx-05_Fibroblasts_diffGene-Gene
Genes (1224): ABCC1 ABCC4 ABHD2 ABI3BP ACER3 ACKR2 ACOX2 ACSF2 ACSL4 ACTG2 ACVR2A ADAM12 ADAM15 ADAMTS7 ADAMTSL5 ADCK5 ADCYAP1 ADGRE2 ADH7 ADORA2B ADORA3 AFF2 AFMID AGO3 AGTPBP1 AHNAK2 AHR AIM2 AJUBA AKAP1 AKAP12 AKAP13 AKAP17A AKAP5 AKR1B10 ALAS1 ALDH2 ALDH3A1 ALDH3A2 ALDH4A1 ALDH7A1 ALOX5 ALOX5AP ALS2 ALS2CL AMHR2 AMN ANG ANGPTL2 ANKIB1 ANKRD29 ANKRD36 ANKRD36C ANKRD65 ANO1 ANXA3 AOPEP AP1M2 AP1S3 APCDD1 APOC2 AQP3 ARAP2 AREG ARFGEF1 ARHGAP18 ARHGAP25 ARHGEF16 ARHGEF35 ARHGEF40 ARHGEF6 ARL9 ARMCX1 ARMH1 ASAP2 ASCC3 ASCL2 ASF1B ASH1L ASPN ASRGL1 ASS1 ATAD2B ATF3 ATF7IP ATP2A3 ATP6V0A2 ATP8A1 ATP8B4 ATRX AVPI1 B3GNT8 B4GALT5 B9D1 BACE2 BACH1 BARX2 BATF BBOX1 BCAM BCAT1 BCL11A BCL2A1 BCL2L10 BDKRB1 BEGAIN BGN BIRC3 BIRC6 BLCAP BLNK BLTP1 BLVRB BMP2K BMP3 BMP7 BNIPL BOC BOK BPTF BTAF1 BTK C14orf132 C19orf33 C1QA C1QB C1QTNF12 C1QTNF3 C1orf116 C21orf91 C6orf132 C7 CA12 CACNB3 CADM3 CADPS CALB2 CALML3 CALML5 CAPNS2 CATSPER1 CBLC CBR1 CBR3 CCDC102B CCDC141 CCDC51 CCDC7 CCDC74A CCDC80 CCDC88A CCDC88B CCL1 CCL11 CCL19 CCL21 CCL26 CCN5 CCND1 CCNK CCR4 CD14 CD22 CD300LF CD33 CD34 CD38 CD40 CD84 CDC14A CDC42EP3 CDC50B CDCA7 CDCA7L CDCP1 CDH13 CDIN1 CDK15 CDK2 CDS1 CDT1 CENPC CENPH CENPP CENPU CEP135 CEP170 CEP350 CEP85L CERS3 CES4A CFAP144 CFAP97 CFD CGAS CHAF1B CHCHD6 CHD1 CHD2 CHM CHMP4C CHN2 CHP2 CHST2 CIART CILP CIMAP1B CKB CKM CKMT1A CKMT1B CKS1B CLCN3 CLDN4 CLDN7 CLEC12A CLEC3B CLECL1 CLIP1 CLMB CLNK CLTB CMA1 CNFN CNOT6L CNRIP1 CNTRL COL13A1 COL14A1 COL17A1 COL7A1 COL9A2 COMP COMT COPZ2 CPA3 CPA4 CPEB4 CPM CPVL CRABP2 CRB3 CREBBP CROT CRYAB CSF1 CSF2RB CSGALNACT2 CSNK1G3 CSRP2 CSTA CSTB CTDSPL CTNNBIP1 CTSF CTSG CTSV CTTN CTTNBP2 CXADR CXCL1 CXCL14 CXCL5 CXCL6 CYBRD1 CYLD CYP27A1 CYP2S1 CYP4F12 CYSLTR1 DAPK1 DAPL1 DBF4 DCN DCP2 DDHD1 DDR1 DDX39B DDX60L DEFB1 DENND1B DENND4A DES DGKD DHRS13 DHRS3 DHRS4 DHRS9 DKK3 DLC1 DLK2 DMKN DNAJB1 DNAJC22 DNAJC5B DOCK10 DOCK11 DOCK2 DOK3 DOK4 DPT DPYSL3 DSC2 DSC3 DSG1 DSG3 DSP DTNBP1 DUOXA1 DUSP10 DUSP16 DUSP7 DYNC2I2 DYNLT5 ECE2 ECHDC3 ECM1 EDN1 EDN3 EDRF1 EFEMP1 EFNA1 EFNA3 EFNA4 EFNA5 EFS EGLN1 EGR3 EHD2 EIF4G3 ELF3 ELL2 ELMO1 ELMO3 EMB EMILIN2 EMP2 ENAH ENPP3 ENPP6 EPAS1 EPB41 EPC2 EPCAM EPHX2 EPN3 EPPK1 ERBB2 ERBB3 ERBIN ESCO1 ESR1 ESRP1 ETV2 ETV6 EVPL EVPLL EXOSC5 EXPH5 F10 F12 F5 FAAH FABP5 FADS1 FAM107A FAM107B FAM111A FAM114A1 FAM25A FBLN1 FBP1 FBXO17 FBXO2 FCER1A FCER1G FCGR2A FDX1 FER FERMT2 FFAR3 FGD3 FGFBP1 FGFR2 FGFR3 FHL1 FHOD1 FOXD1 FOXN2 FOXP2 FOXQ1 FRYL FST FXYD3 FXYD6 FZD6 GAL3ST4 GALC GALNT18 GALNT6 GAMT GAN GAPT GAS2L1 GAS6 GATA1 GATA2 GATM GBP5 GBP6 GCSAML GEM GFRA3 GGH GGT1 GINS2 GINS3 GIPC1 GJA1 GJB3 GJB5 GJB6 GLI4 GMPR GNPTAB GOLGB1 GON4L GPBP1 GPC1 GPNMB GPR15LG GPR34 GPR87 GPRIN3 GPX2 GRB7 GREM1 GRTP1 GSN GSTA4 GSTM3 GSTM4 GSTM5 GSTO2 GSTP1 H1-0 H1-3 H1-4 H2AC17 HAUS5 HAVCR2 HBA1 HBA2 HBB HCLS1 HDAC11 HDC HEBP1 HELB HERC1 HEY1 HIF1A HIPK2 HIVEP1 HK2 HLTF HMGXB3 HNMT HOOK2 HOPX HOXA10 HOXA9 HOXB13 HOXD11 HPGD HPGDS HR HS3ST1 HSD17B13 HSPA1A HSPA1B HSPA2 HSPA6 HSPB1 HSPB8 HSPG2 HSPH1 HTRA1 HYAL2 ICE1 ID1 ID4 IFI16 IFI27 IGFBP2 IGFBP3 IGSF9 IKZF3 IL11 IL13 IL17RB IL18R1 IL1R2 IL20RA IL20RB IL23R IL24 IL2RA IL33R IL4R IL5 IL5RA IL9R IMPA2 IMPDH2 INAVA INHBA INKA1 INO80D INTU IPO4 IQGAP2 IRAG2 IRAK3 IRF6 IRX4 ISL1 ISL2 ISLR ITGA2B ITGA4 ITGAL ITGAM ITGB4 ITIH5 ITK ITPR2 ITSN2 IVL JAG2 JAKMIP2 JARID2 JMJD1C JMY JUP KAT6A KCNH2 KCNJ15 KCNK1 KCNK12 KCNK17 KCNK7 KCNMA1 KCTD1 KCTD3 KCTD6 KDF1 KDM5A KIAA0232 KIAA1549 KIDINS220 KIF13B KIF2A KIFC2 KIT KLC3 KLF4 KLF5 KLF8 KLHDC8B KLHL6 KLK1 KLK10 KLK11 KLK13 KLK5 KLK8 KPNA4 KRT1 KRT10 KRT13 KRT14 KRT15 KRT16 KRT17 KRT18 KRT19 KRT31 KRT4 KRT5 KRT6A KRT6C KRT8 KRT81 KRTCAP3 KRTDAP L3MBTL3 LACTB LAD1 LAIR1 LAMB2 LAMB3 LARGE2 LAT2 LAX1 LCP1 LCP2 LEO1 LGALS3BP LGALS7 LGALS7B LGR4 LIF LIMS1 LMNB1 LPCAT2 LPIN2 LPIN3 LRMDA LTBP4 LTC4S LTN1 LUM LURAP1L LY6D LY6G6C LYL1 LYN LYPD3 LYPD5 LYVE1 LZTS2 MACROD1 MACROH2A2 MAGI1 MAL2 MALL MALT1 MAML1 MANBAL MAOA MAOB MAP1B MAP3K2 MAP3K4 MAP3K8 MAPK1 MAPK10 MAPK13 MAPK6 MARCHF2 MARCHF3 MATN2 MCM2 MCTP1 MCTP2 MECR MED13 MEGF6 MEIS1 MFAP4 MFGE8 MFHAS1 MFSD2A MGAT5 MGP MGST1 MGST2 MIA3 MID1 MIIP MILR1 MINK1 MIPEP MIS18BP1 MITF MLPH MME MMP1 MMP10 MMP23B MPZL2 MRO MROH6 MS4A2 MS4A3 MT1H MT4 MTMR11 MUC12 MUC15 MYB MYCL MYEF2 MYH14 MYLK MYO16 MYO9B MZB1 N4BP1 N4BP2 NAPRT NBAS NBL1 NBPF10 NBPF11 NBPF12 NBPF15 NCF1 NCF4 NDRG4 NECTIN1 NECTIN4 NFE2L3 NFIB NFIC NFKB1 NFKBIZ NICOL1 NIN NIPBL NMU NOL3 NOP58 NOVA1 NPAT NPIPB5 NPR3 NPW NQO2 NR4A3 NR5A2 NSMCE1 NTF4 NTRK1 NTRK2 NUDT8 NUPR1 NXN OCLN OGN OLFML2A OLFML3 OSBPL8 OSR2 OTULIN P2RX1 P2RY14 P2RY2 P3H2 PABPC3 PACRGL PACSIN3 PAG1 PAIP2B PAK2 PAK6 PALM PALM2AKAP2 PALMD PAMR1 PAQR5 PAQR7 PARP14 PARP16 PARP4 PCM1 PCNA PCOLCE2 PDE3B PDE6G PDLIM1 PDLIM3 PDLIM4 PER2 PER3 PERP PEX1 PFKM PHACTR1 PHACTR2 PHF20 PHF3 PHGDH PHTF1 PHYHD1 PHYHIP PI15 PI16 PIK3CG PIK3R6 PIKFYVE PINLYP PIR PITX1 PKIB PKP1 PKP2 PKP3 PLA2G2C PLAT PLCH2 PLCL1 PLEK2 PLEKHA1 PLEKHA2 PLEKHH3 PLEKHN1 PLIN2 PLLP PLS3 PLTP PLXNA2 PLXNB1 PLXNC1 PMM2 PNPLA4 PNPLA8 PODN POLA2 PPIC PPIL1 PPIP5K2 PPL PPM1H PPP1R13L PPP1R14C PPP1R16A PRAC1 PRAC2 PRG2 PRICKLE3 PRKACB PRKCB PRKCQ PRKD3 PRKX PROM1 PROM2 PRP4K PRRG4 PRSS23 PRSS57 PRSS8 PRXL2A PSAT1 PSME4 PSORS1C1 PSTPIP2 PTBP3 PTGFRN PTGR1 PTGS1 PTGS2 PTHLH PTN PTPN1 PTPN14 PTPRC PTPRF PTPRK PTPRS PVALB PYCR1 PYHIN1 QPCT RAB11FIP1 RAB25 RAB33A RAB37 RAB3C RABEP1 RAC3 RALGAPA1 RAMP1 RAMP2 RAPGEF2 RAPGEFL1 RARG RASGRP4 RASIP1 RASSF2 RB1CC1 RBP7 RCOR1 RDH12 REEP1 REEP6 REL RENBP RESF1 REV3L RFC5 RFTN1 RGMA RGS12 RGS13 RGS17 RGS2 RHCG RHEX RHOBTB3 RHOD RHOV RIN1 RIN2 RLF RNASE1 RNASE4 RNF125 RNF130 RNF19A ROGDI RPAP2 RPH3AL RPL39L RPP25 RPS6KA3 RRAD RRBP1 RTKN RTL8A RTL8B S100A13 S100A14 S100A16 S100A2 S100A8 S100A9 SACK1C SACK1H SAMD14 SAMD9 SAMD9L SAMHD1 SAMSN1 SBSN SCARA3 SCARA5 SCEL SCGB2A1 SCGB3A1 SCN2A SCNN1B SCPEP1 SDC1 SDCBP2 SDR16C5 SDSL SEC14L1 SELENOP SEMA4D SEMA7A SENP7 SEPTIN10 SERPINB13 SERPINB5 SERPING1 SERPINI1 SERTAD4 SERTM1 SETD2 SETX SFN SFRP1 SFRP2 SGCE SH3GLB2 SH3RF2 SH3TC1 SHMT1 SHOC2 SIGLEC10 SIGLEC6 SIGLEC7 SIGLEC8 SIGMAR1 SIPA1L1 SKIC3 SKIL SLAMF1 SLC18A2 SLC26A2 SLC27A6 SLC2A6 SLC39A10 SLC39A2 SLC40A1 SLC45A3 SLC46A3 SLC4A8 SLC7A8 SLFN12 SLFN5 SLIT2 SLIT3 SLURP1 SMAP2 SMARCA5 SMC5 SMCHD1 SMG9 SMIM24 SMYD3 SNCA SNX10 SNX21 SNX7 SOCS4 SOSTDC1 SOWAHC SOX15 SOX2 SOX7 SOX9 SPACA3 SPACA9 SPARCL1 SPATA13 SPECC1 SPI1 SPINK2 SPINK6 SPINK7 SPINT1 SPON2 SPP1 SPRR1A SPRR1B SPRR2A SPRR2E SPRR3 SPTSSB SPTY2D1 SRD5A1 SRGN SSC5D SSH3 ST3GAL4 ST6GALNAC2 ST8SIA6 STAC3 STAG2 STAP1 STAP2 STIM2 STX11 STXBP6 SULT1E1 SULT2B1 SUSD1 SVOPL SWAP70 SYAP1 SYCP2L SYNE2 SYNGR1 SYTL1 SYTL2 TACC2 TACSTD2 TAF1C TAL1 TAOK1 TAOK3 TARBP2 TAX1BP1 TBC1D30 TCEA3 TCEAL2 TCF21 TCF7L2 TCTN1 TEAD2 TEC TEF TENM2 TENT5B TESC TESPA1 TET2 TEX15 TFAP2A TFAP2C TFAP4 TGFBI THNSL2 THSD4 TIAM2 TINCR TK1 TLCD3A TLK1 TM6SF1 TMEM131L TMEM154 TMEM156 TMEM176A TMEM176B TMEM237 TMEM25 TMEM255B TMEM40 TMEM45A TMEM52 TMEM54 TMEM79 TMEM80 TMEM98 TMF1 TMIGD2 TMOD1 TMPRSS11A TMPRSS11D TNC TNFRSF19 TNFRSF1A TNFRSF8 TNFRSF9 TNIK TNIP3 TNNC1 TNNT3 TNS4 TNXB TOM1L1 TOP2B TOX TOX2 TP53AIP1 TP53BP2 TP53INP1 TP63 TP73 TPD52 TPD52L1 TPPP3 TPSAB1 TPSD1 TPSG1 TRAP1 TRAPPC10 TRIM29 TRIM47 TRIM7 TRIP11 TRIP12 TRIP6 TRPM4 TSKU TSLP TSPAN1 TSPAN13 TSPO TST TTC7B TTLL7 TTN TUSC1 TUT4 TUT7 TYMS TYROBP UBASH3B UBE2V1 UBR1 UBR5 UCHL1 UGCG UPB1 USP34 USP47 USP53 UTRN VCPIP1 VEGFA VEGFD VIT VPS13A VPS13C VPS37C VSNL1 VWA5A WASHC2C WFDC2 WIF1 WLS WNT10A WNT16 WNT4 WNT7B XG XRN1 YTHDC2 ZBED2 ZBED4 ZBTB38 ZBTB7B ZBTB7C ZC3H7A ZDBF2 ZDHHC1 ZDHHC20 ZEB2 ZFC3H1 ZFR ZFTRAF1 ZFYVE21 ZG16B ZMYM4 ZNF185 ZNF267 ZNF367 ZNF385A ZNF57 ZNF638 ZNF708 ZNF750 ZNF771 ZNF800 ZNF92 ZSCAN18 ZSCAN31 ZWINT
